Gene lists read by software from the paper's tables and supplementary files (Rummagene). Names were converted to human gene symbols, whatever the organism studied; row order is not kept.

Genes (89): USP3, TAC3, DNAL4, CYP39A1, SOCS3, KCNQ1, DNAH1, SLFN5, RAB3C, ARPIN, RBBP8NL, EPN3, TMEM123, WDR31, COL6A6, HAUS4, SLC39A11, ZMAT1, TRIM4, ASPNAT, MSRB2, ZIC2, R3HDM2, IRAG1, RPL39L, BTBD17, PCED1A, MACROH2A2, PIEZO2, ERV3-1, TMEM266, EHBP1L1, ATP1A2, IGLON5, NFKBIZ, IGDCC4, PCDHB16, DEF6, GLCE, CDK18, PAQR8, C1RL, RHOBTB3, KCNG1, TST, FZD2, ASIC1, KCNC3, CLDN4, KLHL22, LMOD1, STAP2, TTLL1, CTSO, FAM184A, LARP7, P2RY2, ZNF681, SYT7, PCDHGB7, EGR1, C1QTNF6, MSI2, ZNF300, ABAT, GSN, CA11, PTGR2, GAA, CTSH, CHD3, NPTX1, MSI1, SORD, SLFN13, BST2, ACADSB, CNTNAP1, CELF5, SLC16A4, ACVR1B, EPOP, PROM2, CTNNA3, TSTD1, GNG7, IDH2, MARCKS, PBX2
Column: 12987_2022_347_MOESM1_ESM.xlsx-DEGs_iPSCs-Enriched_in_HD-corrected_iPSCs
Caption: We identified **1**  Additional file 1. Summary of RNA sequencing data

Genes (160): PRDX6, ABHD12B, MMP24, PLK2, TGFB1, FAM20A, GFRA1, CDK6, PKP2, NEURL1, NODAL, MT1G, WNT3, MSX2, ZNF528, BACH2, NRK, PCDHGA8, ALCAM, LMX1B, ZFHX3, DDAH1, FZD7, PTHLH, TFAP2C, ZNF311, LRRC61, PITX2, MRS2, CAMK2D, TRNT1, GALR1, DPEP3, PNPLA6, TWIST1, CAV2, BMP4, GAP43, BICD1, MED18, ZNF560, HHLA1, NDUFAF7, JADE2, ZNF208, LRRN4, LRFN5, PTAR1, SIPA1L2, PDE4D, ZNF835, ZNF22, TAGLN2, ZNF714, CPS1, FOXO4, PINK1, LCP1, ABCG2, CTSF, DNAJA4, MCAM, DACT1, PCDHA3, JRK, NPNT, ME1, ANGPT1, GRHL3, NACAD, VIPR2, ATG3, THEM6, MAGEL2, SATB2, TNS3, PCDHA12, PCDHB5, PCSK9, TBX3, SMARCA2, FLNC, SKIL, CDH13, CFAP36, SHROOM4, PDE12, MAB21L4, TBC1D23, PCDHA6, AACS, LUZP2, DPP10, TWIST2, LAMC2, PLAAT3, COL5A2, SLC1A4, EPHA7, PDZD2, MPPED2, TRPC6, SPINK5, PCDHB3, IAH1, ZNF736, CACNG4, CRLF1, PTCH1, LY6E, RIPOR1, HHIP, GATA3, ZNF680, SPP1, ZFP41, PCDH7, ARRB1, COL1A1, PKP3, PHACTR2, ZNF430, HAPLN1, ROR2, VIM, PKIB, MT2A, NEDD4, UTF1, ID1, MT1F, MCUB, CCDC80, ZNF257, ZNF578, SCRN1, PCDH19, NETO1, ZNF562, LIPA, CEBPZ, PDE4B, MME, FA2H, GREM1, TUSC1, KCNV1, ZNF454, NTN1, LYNX1, KIF1A, LRRK1, ADAMTS5, ZNF600, PCDHGB4, RTP1, NRP1, DTWD2, MFAP5, CCDC125
Column: 12987_2022_347_MOESM1_ESM.xlsx-DEGs_iPSCs-Enriched_in_HD180_iPSCs
Caption: We identified **1**  Additional file 1. Summary of RNA sequencing data

Genes (891): FAM131C, STN1, NISCH, OPN3, MAGED2, IGDCC3, CAPN5, CORO2B, ENDOV, GSTM2, BBS12, SLC46A1, SIK1, LRRC4B, MAGEF1, IGSF8, PLEKHG1, PHLDB1, CDH18, IQSEC3, ZNF185, SPARC, ANO8, TNNT2, SOX14, SFXN5, RGPD2, DLL1, FAM110C, CELF5, BBC3, GPC2, RPP25L, PAK6, CPT1A, GPER1, PDGFC, MXRA7, ZNF711, SLC25A20, MYRF, ARRDC4, GTF2H5, CPT1C, MDFIC, INPP1, SPPL2B, VSIR, CDK19, PAGE4, SVIL, HOXA4, SULT1C4, CERS6, ESRRG, MARVELD1, FGD3, CCDC32, MIMS2, IL32, MNT, MISP, NOL3, ABLIM1, RHOBTB3, RABL2A, TXNIP, GUCY2D, TMEM8B, RILP, AZIN2, LRRC17, MCRIP2, XPR1, CAMK1G, PCDH11Y, NFATC4, FUCA2, CST6, KCNN4, ZNF157, MMRN2, FXYD3, TMEM176B, ING4, LRFN5, NRBP2, IFT25, BTG2, ZDHHC1, SNCAIP, CYP26A1, EVPL, LMO7, SPTBN5, NHLH2, RNASE4, PCDHB9, COLGALT2, ARAP1, METRNL, VTN, EDDM3A, SMOC2, DNAJC18, PAX8, JAK1, SOX12, NRSN2, TMEM9, AJUBA, KREMEN1, ARMCX3, INPP5D, PLXNB3, KCNJ10, HES6, KAZALD1, POLR2G, PDYN, LPIN1, ISOC2, POPDC1, GOLGA8A, C22orf15, TP63, ST6GALNAC4, TRANK1, PKD1L2, N4BP2L1, LTB4R, COL1A2, MAT2B, DSC3, SLC6A12, ETHE1, MYO7A, MYCL, SYNPO2, DYRK1B, DNAJB4, KCNV1, UBE2H, SLC25A27, PCDHGB6, SYNGAP1, KLHL17, C19orf84, EPHA7, TINAGL1, CLDN8, SNCG, ST6GALNAC2, TOMM34, PCSK4, SUSD6, GPR173, SRPX2, PANX2, BIK, KCNH3, ASCL2, PLEKHN1, MAPK15, TMEM117, ABCA5, PDK4, ZNF395, PCDH7, CHRNB1, MUC4, ATP6V1F, RTL5, HHIP, VWCE, KLHDC8B, SLC16A2, DNAJB2, CPLX1, FBXL7, MIEF2, USP2, PDZD7, LARGE2, HMCN1, BDH2, NFATC2, ARL2BP, MT2A, CMBL, ANKRD22, THBS3, COL4A2, SUSD1, CARF, TMEM102, SIAE, CFAP91, TTC8, PHF24, CTSH, DNAAF9, SLFN5, ARHGAP22, GOLGA6L9, JOSD2, PROM2, MDK, ZNF862, CEMIP2, SLC30A4, TRAM1L1, COL26A1, TMEM215, LMF1, GADD45B, H2BC12, GTPBP6, SNN, BAZ2B, GAL3ST4, KCTD11, MEGF6, TCTN1, TCEAL7, TNS1, CIRBP, MYRFL, OS9, STT3B, C1R, GFAP, ZNF697, TMEM40, IFFO2, CNTNAP1, GFRA1, GRAMD4, MRPS6, LRP4, CYTH2, GSTM3, DTWD1, AP3B2, ADAMTSL4, GASK1B, TCAF1, EEF1A2, PLK3, HOXC5, CD59, SACK1F, CLMB, USH1G, IGF2, CUEDC1, PLPPR2, INTS6L, SFN, MAPK8IP3, GNAZ, GTF2IRD2, CCND1, SH3YL1, PTGR2, RAB40C, TMSB4Y, NYNRIN, ASAP3, QPRT, OLFML2B, CFLAR, MYL7, CAMLG, ARMH1, ZNF446, TGFB3, KLC4, VPS37D, STK38, ATF7IP2, FBN1, TNFRSF25, HEBP1, STXBP6, SEMA3D, LTBP3, ZFYVE19, METTL24, PRPH2, NKD1, LINGO2, ABHD17C, GUCY1A2, GUCY1A1, ACP5, DDAH2, B4GALNT4, RYR3, ERV3-1, TRIM73, GOLGA8B, ATP6V1E2, TP53INP1, SCARB2, GPA33, HSD11B1L, SESN1, DENND3, IGFN1, L3MBTL1, ACAP1, LRP10, SLC22A5, GPR87, C3orf70, SLC35B3, ZFP57, PHETA2, SMARCD3, LAMB4, CMYA5, CCDC60, FGFBP3, ANO9, GOLIM4, NBPF19, DMRT2, DZIP1L, SPATA20, C1S, FYN, LRPAP1, PIGM, NDUFA1, ZNF837, ASIC2, DCLK2, PTGER4, PDLIM4, UNC119, EDAR, BIRC7, PTPRU, MTURN, REEP2, BRINP1, ANG, ALS2CL, NUMBL, IGFBP6, DSE, PTMS, SLC48A1, FJX1, FGFRL1, C11orf87, SYTL5, TSC22D3, ECM1, LRRC8E, SPATA18, TLCD4, ETNPPL, ISYNA1, CDKN2B, TSPAN11, PRKCG, ATF6B, METRN, CALCOCO1, RHOD, PCDHB16, ST8SIA2, CYP26B1, MSRB2, OLFM2, HOXC4, C1RL, TRIM24, CLU, SCARB1, ADAMTS10, SYT3, RILPL1, BAIAP2, PLA2G15, BKGD, PHPT1, PIK3R3, EXD3, CD74, PLEKHG5, HDAC6, SH2D3C, NBPF26, RGS10, CBX6, AXIN2, NPTXR, TYK2, LAT, TRO, SYT8, APOBEC3F, PSMG3, LDOC1, FAM89B, HSD17B14, DEF6, HMGN3, ZFPM2, GABARAPL1, EPHX2, FCGBP, GTF2IRD2B, DOCK3, DACH1, HIGD1A, FAM241B, OPLAH, STAMBPL1, GBGT1, ZCCHC12, PDCL3, IQGAP2, CISH, STAT6, ZNRF3, CEL, ADAMTS5, TMEM130, MSC, LAMB2, TRIR, NUDT14, CLTRN, MTCL3, AQP10, FLYWCH1, PIEZO2, DNALI1, TMEM25, EMP1, FOXP1, SLC2A6, CCDC8, SPACA6, BCL2, PCDHGC3, TBL1Y, NECTIN3, SLC45A3, TSSK3, MXRA8, ZKSCAN1, SLC1A3, TEX264, TOM1L2, DERL3, SH3GLB2, KCNH2, GLIS2, UNC5D, NSMF, PRSS50, CHMP1B, MET, HOXB3, MMP9, AGRN, GLI2, NYAP1, LPGAT1, C17orf100, MFGE8, SAMD5, SLC15A2, LRFN1, COL18A1, FGF9, PHLDB2, GPR162, STBD1, WDR86, COL1A1, WNT10A, FKBP9, CADM3, LRRC7, EXOC6B, SEMA3A, ACSM1, NKTR, D2HGDH, INTU, F5, GABRA3, CUL7, CRISPLD1, GRIA4, NTN5, HHAT, ZFYVE27, GRK5, NRG4, CACNG6, IP6K3, NDUFAF8, FOXJ1, TRMT9B, SYT10, COL5A1, TMA7, CCDC88B, MEX3B, PWWP3B, ST6GALNAC3, RASL11B, KLF11, OXR1, SPR, HCFC1R1, ATP8B4, SLC10A4, PIDD1, TLR2, DAZAP2, FAAH, RNF182, CAB39L, MXD4, RSPH1, ATP1A2, PDE4D, TMC4, ZNF425, COL5A2, ACSL5, COL17A1, MATCAP1, MSRB3, PARP16, WNT3, DCBLD1, ANKRD65, NEDD4, RAPGEF3, ANK1, RILPL2, FAHD1, CTNND2, SEPTIN8, TCEAL9, ABTB3, AXL, ENTPD7, EHD1, EPPK1, MYO1D, SYNE4, PRSS35, RSRP1, SIRT5, CYP24A1, MUC19, EPOR, SLC4A4, BMP1, POLR2L, MLLT11, DHRS3, HABP4, SPINT2, MATN2, JAG2, ASPNAT, CCNL2, C20orf96, CNPY4, SLC4A8, IP6K2, COBLL1, METTL8, HOXB13, ARLN, ILDR1, ZNF300, GCHFR, AK9, PHF8, CLCNKB, PCDHA4, CMKLR2, CCDC120, CLDN9, FAS, OLR1, COL6A1, GGT1, ATAT1, MAG, C2orf81, SEC14L2, CYP2U1, TMEM68, ATOSB, ACCS, DNASE1, MIGA2, C8orf82, CAV2, LEF1, PRDX5, HSPG2, IKZF2, CALHM5, ABHD4, CTNNA3, HSF2BP, CLSTN3, ARSJ, TRIB2, SLC22A23, VWA1, S100A6, TNNC1, P4HTM, ARL6IP5, PAOX, PLEKHA2, PERM1, CDKN1A, COL16A1, MMP23B, NTF4, ADAMTS7, PLA2G3, PRSS22, AIFM2, KHNYN, NOXA1, HLA-E, NBPF14, SYTL1, PRDM4, AKAP12, TTC28, ZAR1, CCDC74A, CALHM4, PALM, RNF207, SST, SEMA3F, APCDD1, IDUA, SFXN3, APOBEC3C, CCNG1, WHR1, SMPDL3B, VMA22, NGFR, LIMK2, TSPAN13, TMEM167B, NKAIN4, MTMR11, CRACR2B, MAP3K12, ZNF385A, HEXA, ZNF467, HMGCL, FCHSD1, PMVK, RIPPLY3, MLF2, TBC1D2, CCDC80, CHURC1, LOC728392, PIPOX, APOBEC3G, MT-ND3, SYTL2, MMP14, TMEM256, SLITRK3, RELN, PDLIM7, LZTS1, ENTPD8, PLAAT1, NOTCH1, RASA4B, EPDR1, ARHGEF19, ROBO3, PSD4, TIA1, TP53I3, TRIM4, MAMDC2, ELOVL7, LGI4, SLC43A3, PLAU, RALGDS, ISM2, LRRC20, LAMP3, RAB38, SELENBP1, SAMD11, SERPINF1, DUSP9, LGR6, DCHS2, HOMER3, YIPF3, IPCEF1, HCAR2, PCDHA5, GABRE, NAT14, CYP27A1, PCDHA11, CAVIN3, CLDN19, TMEM79, ACOT2, FLRT3, PDGFD, PLA2G6, NCAM2, ADAM23, ADA2, PBLD, DYNLT2, KCNK5, CGB7, ELMOD1, PDGFRL, GABARAP, COA5, MSANTD3, MARCKS, PIK3IP1, TNS2, IMMP2L, SH3PXD2A, RHPN1, PCDH15, EID1, INAFM2, STYXL1, MYH14, MPDZ, HS6ST1, PCP4, RASSF4, FAM227A, CST3, DSEL, EID2, CADM4, ANGPTL2, C12orf76, ZFHX4, NCBP2AS2, NBPF1, PLD3, ME1, NIBAN1, TCEAL5, SCUBE1, PPL, FBLN5, MAP3K5, ZFP90, PCDHGB7, SYPL2, HPN, GDF11, TSPAN9, DLK2, TGM4, MAPRE3, ARVCF, PHLDA2, MAP1A, PHC2, SPEG, PTP4A3, EPS8L2, SLC6A9, CD14, NOL4L, STK32C, TSPOAP1, SLC29A2, ECHDC2, KIFC3, FAM156B, MTSS2, TNFRSF18, GRPR, ADARB1, CLIP3, P3H1, FAT2, TRPC4, LGSN, TSPYL2, LPIN2, TMEM263, TTC3, EPB41L1, APOE, PRELID3A, ELN, LRRC56, HES4, PCDHB10, OCIAD2, FRMD8, B3GALT5, MYRIP, LTC4S, DMRTC1B, PCSK1N, OTOF, SRGAP1, STK26, ARSI, SOWAHA, TLCD2, SLC16A10, IGSF5, FNDC3A, PLXNB2, ANKRD13D, IL13RA1, SLC41A2, RSPO3, PAQR7, LOXL2, GPRC5B, BBS5, MAB21L4, ODC1, ABCB9, PCDH20, TRPV6, FBXO27, MFAP2, RGPD1, WNT6, ARL4A, LMOD1, CD46, EHBP1L1, ADAMTSL2, FUCA1, EMC10, ZMAT1, ISCU, ORAI3, MPPED2, SHROOM1, SCG5, SARM1, REC8, CTBS, SAT2, ITIH5, BCAM, SEMA4A, NIPAL2, ALCAM, CUEDC2, SOWAHB, DOCK11, NREP, SEMA3B, TMEM184A, RGL3, MINDY1, BEX3
Column: 12987_2022_347_MOESM1_ESM.xlsx-DEGs_iBMECs-Enriched_in_HD-corrected_iBMECs
Caption: We identified **1**  Additional file 1. Summary of RNA sequencing data

Genes (1339): KCNB1, ADGRG5, STAC, CHSY1, PLXNC1, VSTM2A, LPL, DHRSX, KALRN, MRPL23, MYO1E, NUDT4, CARMIL1, PRDX1, FBXO5, CTPS1, NEFM, TRIM59, SH3GL3, C1orf105, KLF7, GJA1, KIFC1, AUTS2, RASSF3, SPDL1, CBS, POU5F1B, TDRD1, ABLIM3, B3GALT9, KIAA1671, TNN, SERPINB6, CRH, MCMBP, CCDC88A, TWIST2, SEPTIN9, IAH1, CAMK4, E2F1, PKIA, FUT9, HAUS6, GALNT17, KIF11, PLAAT3, MYLK, RFWD3, KLF15, ZNF268, DEPDC1, NLRP7, SESTD1, PAMR1, RIGI, BICD1, FSTL4, PKM, EPB41L5, PGP, NES, DESI2, EIF3C, ZNF566, TMEM167A, CENPF, ARHGAP11A, CXADR, HS6ST3, PFKP, IGFBP5, ZNF528, ETV6, WDR72, COL13A1, POLE2, PRIM1, SHD, CALCR, DHX33, IWS1, SLC25A30, PHACTR1, BLM, STAG2, EDNRB, GALNT18, UAP1L1, ADRA2C, ELMO1, ZC3HAV1, SHANK2, THY1, ST6GALNAC5, SOWAHC, SPNS2, DYRK2, GLUD2, TRIM25, QKI, PRODH, GTF2A1, MCM4, MCM6, NID2, TMPPE, IQGAP3, TMEM171, CKAP5, EXO1, TMEM200A, FAM174B, TYRO3, SLC27A4, PRKAR2B, ZNF121, PAQR3, TFCP2L1, CLDN1, HS3ST3B1, PGBD5, PRKCB, RYR1, PREX2, NUP50, PCDHGB4, TRIML2, SUPT16H, PBX3, IFIT5, MCM7, IER3, KIF20B, PLBD1, GRPEL2, SLC16A12, LYN, MFHAS1, NUFIP2, VIPR2, EGR1, SPTB, UTP18, CHERP, CBR1, MSH2, CLMP, OTX2, CREB1, TCHH, TRIM27, NAP1L3, GNA14, TRIM71, DSCC1, AFAP1L1, KCNN2, PRPS1, GNB4, JARID2, P2RY6, INPP5F, PAPLN, POF1B, ABCG2, PITPNA, EGLN3, SPRY4, MED12L, ELOVL5, TNFRSF21, TOP1, CDC20, GAS2L3, CWC22, MKI67, APOL6, AR, CD24, WDR4, KNL1, SMS, ESPL1, DOCK10, DDHD1, MYH2, ZNF215, CA2, MICAL2, PKMYT1, MMP24, DOK4, SCN9A, EIF4E3, HNRNPM, FGF2, ITGA3, FAM111B, SEH1L, ATP6V0A4, CCDC18, ARHGAP24, ETV1, CNTN4, NPBWR1, GJB2, NCAPD2, ZNF680, TSC22D1, EIF2AK2, CNTNAP2, CACNA2D2, MARK1, SPAG5, VENTX, PELI2, CLSPN, NUCLEOLIN, ZNF420, MAPK14, FAM20C, NUP153, RAPH1, USP36, TAF3, RTKN2, HSPA14, EPHB1, CNMD, PPP6R3, KLHDC7A, SSRP1, CDT1, FLT1, USP44, NFASC, FBLN2, C2orf72, ATG3, TAF5L, TMEM229A, DCLRE1A, SLC7A1, PKN3, PARP12, POLQ, NUP93, FGD5, LGR4, CLIC5, DDIAS, NOS1, PLP1, DGKE, RPUSD3, CDCA8, NUFIP1, FER, POLR1B, THEM6, NEMP1, STIP1, TP53I11, C2orf69, TAF4B, SLC7A11, FABP7, NKD2, HSP90AA1, LIX1, RACGAP1, KITLG, WAC, ZNF311, SCG3, CIT, NCLN, PRKCH, MRS2, ARSL, NTRK3, FUT8, ACAT2, MELK, RAB37, GSPT1, FERMT2, CCNB2, CTSV, TNC, ZNF93, USP7, KIF1A, TMEM131L, PLK4, LRP3, HEATR1, MED1, ZNF587B, NAPG, LRRN4, BEND3, CBLL1, PCDHA6, NCR1, CHP2, MRPL42, SMC4, TBL3, NDC1, RAB31, BARX1, PITPNC1, ZNF257, LRRC61, WARS1, KIT, SLCO3A1, SMPD4, NKX1-2, DDX6, SPRY3, BLVRA, CLUH, RASSF10, KPNB1, ZNF836, CPNE4, WDHD1, IGSF21, PARD6B, GTSE1, GSTO1, ST3GAL1, UPP1, ROR2, SHFL, UBE2C, SLCO4A1, CNOT10, NCAPD3, TRPM2, KIF22, DGKK, HACL1, NDC80, PCDH18, CDC25A, PCDHB3, IPO11, MMP15, NUF2, MYCN, TBC1D1, NFATC1, DIO2, KCNC4, MAFB, SDC3, MIS18BP1, CRYM, TTI1, MASTL, SFPQ, ZNF649, LONRF2, CPSF3, BMPR1A, CYP51A1, RAB39A, CALB1, SLC12A3, TXK, ZNF562, PCSK6, IARS1, MECOM, FAM184A, ZNF273, PYCARD, GBX2, CRLS1, WDR91, PLEKHG3, SOX3, ZNF614, GNG4, SASS6, STARD7, PIM1, VSTM2B, CDK1, KLHL15, PLK1, GRM2, FAF1, ZNF721, TNNT1, ENTREP1, PAPPA2, NANOG, NTS, KIF20A, IL17RD, BOP1, PHLDA1, ADRA1D, VARS1, CXCL12, TIAM2, ID4, FANCI, OTULINL, LAPTM4B, SLCO2A1, PUS7, GALNT14, CRABP1, RECQL4, SOCS6, SCGB3A2, EIF5AL1, APBA1, XRCC5, RLF, CELF2, PDCD11, STIL, FHIP1B, ISL1, NCAPG, NUDT4B, CSE1L, NNAT, DIAPH2, CRYBG3, HEATR3, KCNJ12, CTSF, KLHL14, MAP3K1, TRIP13, CDCA7L, EGR2, FHL1, SDC4, ST8SIA3, TMEM158, XRCC6, ZYG11A, TBC1D31, AURKB, CCR1, DDX21, MPV17L, BUB1, NASP, LMNB1, USP1, UBE2J1, CALB2, OTOGL, GABRB3, TRPM3, SPARCL1, FOXI3, HK2, NALF1, TLE4, LHFPL4, MARS1, ETV5, CCT5, VRK1, RBM27, XRCC2, CCDC125, NOLC1, WDR62, TCF7L2, RAB15, XPO4, ZFP41, TMEM132E, ARHGAP31, MSR1, MDH2, CHAF1A, PPP4R4, ARHGEF39, TGFBR3, ORC1, LGI2, DHX37, BCL2L12, ATP2B4, MTFP1, GFOD1, KNSTRN, SLC38A2, TUBA1C, GPR50, SYT9, TERT, HAPLN1, TIPIN, MEST, CNOT9, ITGA2, DTX1, CGREF1, CDCA5, GPI, ADCY2, ETV4, HS3ST5, ZBTB21, TMEM178B, PFKL, ANAPC7, EMILIN3, ZNF608, GARS1, RBMXL1, APCDD1L, LRRC34, NLGN4X, PROSER1, ZNF430, AJM1, SLC15A1, FAM107B, SALL4, ATP1A3, ASRGL1, FZD5, PTGES3, LOC102724197, PIAS1, GUCY2C, INSM1, SNTB1, ANAPC1, FLT4, HAS2, CNN3, CYP11A1, FMN2, KCTD12, MMP17, CCNA2, PTPN5, FAM149A, PITPNB, PWP2, CERT1, RHOBTB2, BRCA2, RASGEF1B, DLGAP5, AIDA, SHLD2, PGAM1, SPRED2, MAGI2, PAXIP1, DUSP5, H2AX, ETF1, PSMD1, HTR7, SLC5A6, HPGD, E2F3, PAPOLA, CGB8, BARD1, XPO5, CENPE, NHSL1, NMNAT2, LRRC4, RBM38, ZDHHC5, CADPS2, COL15A1, WDR18, POU5F1, NPAS1, NOC2L, SOCS4, EARS2, ST3GAL6, ACTB, OAS3, AGPAT2, SKA3, HUNK, RASEF, GCN1, HEY2, SLC6A6, RBL1, CGB3, RAB3B, ARHGAP44, ADSL, LMOD2, GUF1, TRDMT1, TMEM135, ITLN2, ECPAS, A2ML1, ENOX2, INA, CCNF, TAFA4, PTPN11, HMMR, PPP1R3B, ONECUT1, LIG3, PTTG1, TNPO3, CENPU, FBXL16, MME, CSMD2, ADGRB1, GRAMD1B, PRIMA1, FRMPD4, GRIK3, MGAT5B, TUBA1B, RBPMS2, LETM1, DNAJC6, ALDH1A3, BUB1B, CUL1, HLA-DRB5, CKS2, ARHGAP6, GNA12, ZNF518B, CCNB1, KLRG2, SIPA1L1, PPM1H, ERG, NALF2, FANCD2, TJP1, PLXND1, RHOU, NCAPH, PSMC3, S100A14, ZFP42, L1TD1, U2SURP, VSTM2L, SRRT, FNIP2, JAZF1, CDC25C, PCDH8, PDZD2, ACAP2, CA4, NPTX1, PGAM5, SMC1A, RIMS2, ZNF26, METTL2A, CD70, SBSPON, DYSF, SPTBN1, IGSF3, TACC1, POLA2, ELAC2, ZNF267, CDYL2, KIF26A, KCNN3, NOS2, FAM43A, EFTUD2, DPEP3, ZNF100, PDZD4, C8orf88, ATP2C1, MCM10, RIMKLA, SFMBT2, FOXH1, TICRR, AGO2, PFAS, RALY, SPOCK1, FAM124A, PKNOX2, NEDD9, PDSS1, OLFML3, RPF2, LRIG1, API5, MATK, HS3ST3A1, NPY2R, RIF1, GRM4, ATP6V1C2, LRRK1, C11orf96, ADAM28, PCDHGA11, SALL1, RASSF8, TBX1, IFIT1, LIN9, TANGO6, EZR, HCN2, PMP22, UTP4, ZNF613, KCNE5, LAS1L, GLO1, TMEM154, CGNL1, SLC15A3, STEAP1B, ZNF765, KBTBD2, ZNF578, LRRCC1, LDB2, KLF6, ZNF695, LINGO1, NUSAP1, SPRED1, ZNF724, RYBP, SLC52A3, GEN1, FAR2, NFIL3, DDX18, SOX21, TBCD, EIF5A, CLMN, CDH20, GPC4, SMC3, SYT2, DHTKD1, FRMD4A, STC1, KCNK12, PARN, VOPP1, GMPS, KCNS3, MAK16, B4GALT6, B3GNT7, RFLNB, SRI, ACLY, IPO5, CNOT1, KCNK17, MMD, POLA1, TNFSF9, SIRT1, SNX25, FGFR1, ZFYVE21, ZNF880, IL20RA, DPPA3, ZNF256, DACT1, PROM1, SERPINB9, LRRTM1, GDNF, IL4R, RGS3, LRATD2, PPFIA3, ASPHD2, DDX39A, TMEM65, GAS7, PRPS2, NRXN3, PNPT1, BRSK2, CORO2A, HSPA4, SACK1D, KIF18A, MLLT3, HACD4, FGD6, DLC1, ARID3B, ATP12A, DNAJA4, PTCHD1, CA10, KIF4A, PCDHB5, ZNF714, NELL2, JRK, BMP7, HLA-DRB1, ZIK1, ZNF22, WDR36, SLC30A3, ECEL1, CRABP2, SUV39H2, ZNF493, CLVS1, ZNF732, MOCOS, BACH2, DIRAS1, PIMREG, TUBGCP5, CDC6, SPRY2, PLPP2, PID1, DNAH11, JADE3, SMC2, FGF13, SLC47A1, RBBP6, LYNX1, RRS1, HAS3, ERCC6L, SLC7A3, USP43, SYN3, HELLS, KCNK13, CDX2, IDE, KIAA1549L, LHX6, RPS6KL1, NTAN1, SRM, PLPP3, ZNF808, CCDC71L, FST, UBA2, LCLAT1, C1orf216, CCT3, MYBL2, ABHD6, ALPG, NUP133, NAV1, DARS2, CENPQ, LPCAT1, SLC16A3, KDM2B, ANKRD40, KLHL4, CENPI, PAPPA, PPRC1, PHOX2A, HCN4, MAP1B, TRAPPC10, LIN28A, MCUB, CACNA1B, COBL, FIBCD1, DGCR6, YBX2, AMER2, NIPAL1, NUP188, MDC1, TLE1, WNK2, RNF144A, NAA15, WDR43, SLC35F1, PRR11, TMSB4X, FARSB, BORA, ZNF835, POLR3G, TAP2, PPARG, RASSF9, STS, DROSHA, SGO2, SMYD1, MSL2, KIF18B, HECW2, GYG2, MCCC2, RRBP1, PDE12, UTF1, CCDC152, PLPPR5, C3orf80, VRTN, DOCK5, EIF3CL, EIF3B, C1QTNF4, STYX, ITM2C, PLCE1, PCSK1, ELOA, LRCH1, GPSM2, TMEM64, SEMA6A, CHST8, LRRN1, LHFPL6, LSG1, KLF13, PRLR, TNPO1, BEND4, XPOT, RSPO4, ARHGAP42, VIM, PCDH19, FIRRM, PRDX4, PCDHGB5, SLC22A2, ACVRL1, UPK2, HIVEP2, CGB5, PPARGC1A, OSBPL6, TSPAN5, SPIB, PCDH10, CPZ, NOL10, IPO7, KIF2C, NHS, SMARCA5, NTRK2, C1orf115, ALDH4A1, MCM3, YWHAH, ENC1, IPO4, PDGFRA, SOCS3, HJURP, RESF1, AIF1L, NUP54, PPM1E, MANEA, GCDH, INCENP, GPR83, ATOH8, TMC7, SAPCD2, ZNF850, DPYSL2, TEX15, NOC4L, FAM20A, KPNA2, TRAP1, GPRC5C, PLCXD3, TRNT1, CITED2, SLC35F3, MED18, ZNF544, SEPTIN10, AADACL3, FOXM1, CTH, PCDH1, USP18, REXO2, NKX3-1, GPR176, ZNF736, SLC16A6, FIGNL2, CEP55, VAMP7, NR6A1, GLIPR2, TSPAN18, NEDD1, TONSL, LARP1, TMPO, DUSP6, NECAB1, LBR, PPP1R15B, ARHGAP28, CBLB, LARS1, ZNF90, BIRC5, NID1, CHML, CASP8AP2, NUP98, SLC7A14, C21orf91, GYPC, NET1, PARPBP, CEP78, DAPK1, H3C14, TET1, B3GALT1, STAT1, KRT19, URB2, TPX2, C13orf42, ZNF605, F3, SP4, GEM, ATP2A2, DBF4, TRABD2A, NR2C1, CDCA2, B3GAT1, ACTN1, CCDC141, TANC2, TTLL4, SLC2A1, ST8SIA6, MTHFD1L, GAREM2, KHDRBS3, DHX35, SYT6, ZIC3, HLA-DRA, EIF5A2, ADAMTS12, CMTM7, SOX5, GPS1, CPM, ATP5F1A, SRPK1, TCP1, MCHR1, CHN2, AJAP1, NOCT, PTPN9, ZNF320, TAB3, CCKBR, RBM12, FZD4, MTREX, ATAD5, ZNF454, GNLY, GRID2, AURKA, DTL, CKB, SSTR1, JADE1, ARPC1A, NODAL, GAS1, PLAAT5, ZNF107, KDM7A, PELI1, ANKRD24, TRAF5, RAP2C, SC5D, C2CD4C, TAGLN3, PGK1, ZNF138, MAN2A1, TACSTD2, MTARC1, VSNL1, NOP58, CA12, GLCCI1, TRIM55, ENPP1, TUNAR, HYCC1, MSH6, DMRTA1, THSD4, MYOCD, DLX5, GALNT16, TGFBI, CKMT1B, HROB, USP10, HEY1, MALT1, CXCR4, GPR19, SERPINE2, ZNF83, PLA2G2A, ERMP1, SLC7A2, ADAMTS9, CHST13, CD82, GAREM1, SPP1, VASH2, DOC2B, SNX2, ELOVL6, EPB41L2, UBR7, ASPM, SORL1, SALL3, LDHA, KIF4B, TMEM170A, RABEP1, NUP107, CLIC4, AMD1, METTL1, SAT1, C1QBP, RFC3, CTCF, C18orf54, KPNA4, ICMT, PTPRA, TMEM47, HNMT, AUNIP, KIF23, SGO1, UBE2T, FAM110B, SPATA13, DEPDC1B, ZNF488, TFPI, HASPIN, GOT1, NUP155, VCAN, EMILIN2, ORC2, IGFBPL1, LY6H, ANLN, TMCC3, LMNB2, LRRN2, APEH, CDCA7, DPP10, RIMS4, MANEAL, SLC25A17, ZNF208, ZNF417, CLPB, DISP3, CRMP1, ZNF611, PLD5, KIF15, TIAM1, GNAQ, SPIN4, UNC13A, GFPT2, ATP11C, CHEK1, GLUD1, STARD8, ENO1, TACC3, TP53BP2, LRPPRC, TMEM164, COX10, CCSAP, APELA, RNF2, TOP2A, KIF16B, AGTPBP1, ECT2, PODXL, GDAP1L1, ARHGDIG, UGP2, SRC, ZFYVE9, MAGI3, ADGRL2, RAD51, MCM8, CNTNAP3, CPE, DNMT3B, PPARGC1B, CGN, CIP2A, TRERF1, PPP1R2, SKA1, CABLES1, BOC, FBXO45, IGSF9B, SLC8A2, SLIT3, ALOX5, IGFBP3, LIN28B, IRF2BP2, ARRB1, AFF1, KIF14, ZNF560, GCLM, FGFR4, RNF4, ALPK2, GFRA2, LY6E, MGAT5, SEMA5B, SMC6, NLN, CHST2, PCDHGA8, NEIL3, ADD2, OPCML, CHST1, TTK, PREX1, PARP14, COL14A1, NCAPG2, ESCO2, POU2F1, COA7, NHERF1, S100A13, RELL1, PDK1, RAP1GAP2, ATP2A3, SDAD1, WEE1, HMX1, CACYBP, MAPK4, SRFBP1, RGS17, TSLIG3B, ZNF44, NRIP1, TRPC6, ATAD3A, ST6GAL1, CRIPTO, CACNA1H, NMRK2
Column: 12987_2022_347_MOESM1_ESM.xlsx-DEGs_iBMECs-Enriched_in_HD180_iBMECs
Caption: We identified **1**  Additional file 1. Summary of RNA sequencing data

Paper: PMC9245306
